Gene lists read by software from the paper's tables and supplementary files (Rummagene). Names were converted to human gene symbols, whatever the organism studied; row order is not kept.

Genes (5): CYLD CBX2 CBX1 CBX6 CBX3
Column: medi-101-e30888.nxml--Name
Caption: the expression levels of the CBXs in ESCA. The results are depicted in Figure **1**  The mRNA levels of CBXs in different types of ESCA and normal tissuesCBX1EACESCCCBX2CBX3Barrett’s EsophagusCBX6

Paper: PMC9542684
